Paper: PMC10540650
Source: Rummagene, which extracts columns of genes from supplementary tables. Genes are given as human symbols even where the study used another organism, and not in the table's order.

Column: KEPI_18_2260213.nxml--m6A_regulators
Caption: Here, we summarize the different regulators of m6A to exert biological processes in osteosarcoma (**Table 1**)  Roles of m6A regulators in osteosarcomaMETTL3WTAPMETTL14METTL16KIAA1429FTOALKBH5oncogeneYTHDF1YTHDF2YTHDF3IGF2BP1IGF2BP2ELAVL1
Genes (13): ALKBH5, ELAVL1, FTO, IGF2BP1, IGF2BP2, METTL14, METTL16, METTL3, VIRMA, WTAP, YTHDF1, YTHDF2, YTHDF3
